Paper: PMC6876078
Source: Rummagene, which extracts columns of genes from supplementary tables. Genes are given as human symbols even where the study used another organism, and not in the table's order.

Column: 40104_2019_Article_394.nxml--Primer_name
Caption: As shown in Table **5**  Effects of tributyrin on mRNA levels of nutrient transporter genes in jejunum of weaned pigsSGLT1GLUT2ASCT2y+LAT1PepT1
Genes (5): NFE2L1, SLC1A5, SLC2A2, SLC5A1, TFAM
